Source: Rummagene, which extracts columns of genes from supplementary tables. Genes are given as human symbols even where the study used another organism, and not in the table's order.

Genes (6): SMARCA2 SMARCA4 ARID1A PBRM1 ARID1B ARID2
Column: zgfazz-26-10-753.nxml--Gene
Caption: 为了解细胞中SWI/SNF复合体基因突变情况，我们对H1299、H23和H460细胞进行了WES分析，结果显示，在SWI/SNF重要的6个亚基中，H460仅存在ARID1A功能失活突变（In_Frame_Del），H23同时出现了SMARCA2功能失活突变（In_Frame_Del）、ARID2错义突变（Missense_Mutation）以及SMARCA4功能失活突变（Nonsense_Mutation）和错义突变（Missense_Mutation）；H1299细胞未检测到任何SWI/SNF复合体基因突变（**表1**  H1299、H23和H460细胞中SWI/SNF复合体基因突变情况ARID1AARID1BSMARCA4SMARCA2ARID2PBRM1

Paper: PMC10663775
